Paper: PMC9820098
Source: Rummagene, which extracts columns of genes from supplementary tables. Genes are given as human symbols even where the study used another organism, and not in the table's order.

Column: ijms-24-00132.nxml--Cytokines
Caption: The imbalance of cytokine expression in the endometrium or decidua is relevant for RPL (**Table 3**)  Changes of cytokines in endometrium/decidua of RPL patients compared with healthy womenTNF-αIFN-γTGF-βIL-1βIL-4IL-6IL-10IL-11IL-17IL-18IL-23
Genes (6): IL10, IL11, IL17A, IL18, IL4, IL6
